Gene lists read by software from the paper's tables and supplementary files (Rummagene). Names were converted to human gene symbols, whatever the organism studied; row order is not kept.

Genes (24): AKT1 CCND1 CTNNB1 CXCL8 EGF EGFR ESR1 FOS HSP90AA1 IL6 JUN MAPK1 MAPK14 MAPK3 MAPK8 MYC NR3C1 RB1 RELA RXRA STAT3 TNF TP53 VEGFA
Column: WJCC-9-7653.nxml--Unnamed_0
Caption: 0.900. After the isolated nodes were removed, a PPI network graph was constructed (Figure **3**)  The degree information of targets in the protein-protein interaction network (degree ≥ 12)ARHIF1AALBPTGS2PPARAPPARGGSK3BIGF2CCNA2TNFRSF1AMMP2ERBB2F2CXCL2RAF1NOS3E2F1CHUKXIAPIGFBP3CCNB1CDK4PCNAMMP3

Genes (24): BCL2 BCL2L1 CASP3 CASP8 CCL2 CDK1 CDK2 CDKN1A CREB1 FN1 IFNG IL10 IL1B IL2 IL4 MDM2 MMP9 NFKBIA PRKCA PRKCB PRKCD STAT1 TGFB1 TIMP1
Column: WJCC-9-7653.nxml--Unnamed_2

Genes (24): ALB AR CCNA2 CCNB1 CDK4 CHUK CXCL2 E2F1 ERBB2 F2 GSK3B HIF1A IGF2 IGFBP3 MMP2 MMP3 NOS3 PCNA PPARA PPARG PTGS2 RAF1 TNFRSF1A XIAP
Column: WJCC-9-7653.nxml--Unnamed_4

Paper: PMC8462257
